Paper: PMC11939929
Gene lists read by software from the paper's tables and supplementary files (Rummagene). Names were converted to human gene symbols, whatever the organism studied; row order is not kept.

Column: biomedicines-13-00749.nxml-Table_1-Gene
Genes (27): PRKN, SFXN4, VPS13D, GUK1, FASTKD4, TXNRD1, NT5DC3, LIAS, PDHB, MOCS1, SERHL2, CRYZ, PRDX3, ACSF3, LACTB, RPUSD4, COMT, FIS1, TRAP1, ECH1, LYRM4, AK3, QDPR, PAICS, TXNRD2, GRHPR, SNAP29

Column: biomedicines-13-00749.nxml-Table_2-Gene
Genes (16): SERHL2, TXNRD2, AK3, FASTKD4, LIAS, ECH1, LYRM4, PDHB, CRYZ, ACSF3, NT5DC3, QDPR, GUK1, TRAP1, PAICS, RPUSD4
